Paper: PMC12790590
Source: Rummagene, which extracts columns of genes from supplementary tables. Genes are given as human symbols even where the study used another organism, and not in the table's order.

Column: mmc1.docx-1-mRNA_transcript
Genes (9): MX1, ADAR, CXCL10, BST2, OAS1, CCR2, APOBEC3G, ISG15, SOCS1
